Gene lists read by software from the paper's tables and supplementary files (Rummagene). Names were converted to human gene symbols, whatever the organism studied; row order is not kept.

Genes (1454): AAGAB, ABCC2, ABHD14A, ABR, ACAA1, ACAD10, ACAD8, ACADS, ACLY, ACOX1, ACP7, ACSL5, ACSM2A, ACSM5, ACSS2, ACTN4, ACTR2, ACTR6, ACY1, ADAP2, ADARB1, ADCK2, ADD1, ADGRB3, ADGRE3, ADH1A, ADH1B, ADI1, ADM2, ADORA1, ADORA3, AFF4, AGAP2, AGAP5, AGFG2, AHRR, AIF1, AIMP2, AIPL1, AKAP12, AKAP7, ALDH2, ALG8, ALKBH8, ALOX12B, ALX1, AMMECR1L, ANGEL1, ANGEL2, ANGPTL4, ANKRD18A, ANKRD24, ANKRD29, ANKRD52, ANKRD61, ANP32E, ANTKMT, ANXA1, ANXA6, APEH, APOA2, APOF, AQP3, ARHGAP27, ARHGEF25, ARID1B, ARL15, ARL17B, ARL2BP, ARMC5, ARMH4, ARPC1A, ASB4, ATF1, ATF6, ATG10, ATG4B, ATOSB, ATP10D, ATP11B, ATP13A2, ATP5PB, ATP6V0E1, ATP8A2, ATPAF2, ATPSCKMT, ATXN2, ATXN3, AVIL, B3GAT2, B4GALNT1, B4GAT1, BAG5, BAMBI, BANF1, BCAR1, BCAR3, BCDIN3D, BCL7A, BCS1L, BDH1, BDNF, BECN2, BIN3, BLOC1S1, BLTP3B, BLVRA, BMP5, BMPR2, BNC1, BNIP1, BNIP3, BNIPL, BORCS6, BRAP, BRMS1, BTBD1, BTBD16, BTF3L4, BTN1A1, BTN2A1, BTN3A2, BTNL8, C10orf62, C12orf56, C15orf40, C15orf61, C17orf75, C1QL1, C1orf162, C1orf56, C2orf80, C3orf18, C3orf22, C5orf47, C6orf58, C8orf58, C9, C9orf72, C9orf78, CABLES1, CABP1, CACFD1, CACNA2D2, CAMK2G, CAMSAP1, CAPN12, CASP6, CAST, CAT, CAVIN1, CC2D1B, CC2D2A, CCAR2, CCDC112, CCDC127, CCDC149, CCDC159, CCDC177, CCDC182, CCDC50, CCDC69, CCDC71L, CCDC78, CCNH, CCNO, CCT5, CD1A, CD1C, CD1D, CD2, CD2BP2, CD44, CD53, CD63, CD74, CD96, CDC14B, CDC16, CDC37, CDK4, CDK5R1, CDS1, CELF2, CELF4, CELF6, CENPA, CEP120, CEP55, CEP78, CERS4, CFAP161, CFAP251, CFAP53, CFAP95, CFAP97D2, CFI, CGRRF1, CHAT, CHCHD1, CHERP, CHI3L1, CHMP1B, CHRFAM7A, CHRM3, CHST13, CHTF8, CIAO3, CIAPIN1, CILK1, CISH, CKB, CLCN3, CLDN14, CLEC1A, CLK4, CLMP, CMKLR1, CNDP1, CNIH2, CNIH4, CNNM2, CNOT9, CNP, CNPY2, CNTF, CNTNAP4, COA1, COA8, COG3, COL24A1, COL9A3, COQ10A, COQ2, COQ9, COX7A2L, CPEB4, CPSF2, CRB2, CREB3L2, CREBRF, CRNN, CRYBG3, CRYM, CRYZL1, CS, CSPG5, CSRNP2, CST6, CTBP1, CTDNEP1, CTDSP1, CTDSPL, CTNNBL1, CTRB1, CTSB, CTU2, CTXN3, CUX2, CXXC1, CYB5D1, CYBA, CYLD, CYP26A1, CYP26C1, CYP27A1, CYP27B1, CYP4A22, CYP4X1, CYP4Z1, CYTL1, DAOA, DBNL, DCAF12, DCTPP1, DCUN1D1, DECR2, DEFB135, DEFB136, DEGS1, DENND2C, DENND6B, DEPDC1B, DEPDC4, DERL2, DGKQ, DHRS11, DHX29, DHX30, DHX33, DHX57, DIP2B, DKKL1, DLEC1, DLGAP4, DMBT1, DMRTA2, DMXL1, DMXL2, DNAJB1, DNAJC5, DNAJC7, DNER, DNTTIP2, DOCK3, DOK5, DPH5, DPM2, DRAXIN, DRC3, DRG1, DRG2, DROSHA, DSCAML1, DSPP, DTX3, DTYMK, DUSP1, DUSP12, DUSP29, DUSP8, DYNC1I2, DYNLL2, DYRK1A, EDN1, EEF1AKMT3, EEIG1, EFHB, EFHD1, EFL1, EGR3, EHD4, EIF1AD, EIF2AK1, EIF2AK3, EIF3K, EIF4G3, ELOA, ELOVL7, ELP5, ELSPBP1, EML4, ENDOU, ENPEP, ENTPD4, EPDR1, EPHB2, EPHX2, EPHX3, EPOR, ERAP1, ERBB3, ERBIN, ERCC2, ERCC6, ERCC6L2, ERGIC1, ERI1, ERICH1, ERICH6B, ETF1, ETFDH, ETFRF1, ETV5, EVL, EXOC4, EXTL2, FAABTP, FAF1, FAIM2, FAM110B, FAM117B, FAM135B, FAM171A1, FAM171A2, FAM174B, FAM186A, FAM228A, FAM228B, FAM78B, FAM89B, FANCG, FASTKD3, FBF1, FBLN5, FBLN7, FBN1, FBXL16, FBXL22, FBXL5, FBXO28, FBXO6, FBXO9, FBXW7, FBXW8, FCER1G, FCRLB, FDFT1, FGFRL1, FH, FHIP2A, FHIT, FHL3, FIRRM, FKBP10, FLG, FLG2, FMN1, FNBP1, FNIP2, FNTA, FNTB, FOSL2, FOXI3, FOXJ2, FOXN2, FRRS1, FSD2, FSTL4, FUCA1, FYN, G2E3, GAB2, GAB4, GABARAP, GAK, GALE, GALM, GALNT14, GALNT3, GATA4, GCOM1, GDF3, GDF9, GDI2, GDNF, GDPD4, GEMIN6, GFRA2, GFRA3, GGCX, GGNBP2, GGT7, GID4, GINS4, GIPC1, GJA9, GLB1L3, GLI1, GLOD4, GMFB, GMFG, GMPS, GNB1, GNS, GOLGA6L19, GOLGA7, GPAT4, GPI, GPIHBP1, GPLD1, GPR17, GPR18, GPR180, GPR183, GPR20, GPR39, GPR55, GPR88, GPX3, GRAMD2A, GRAMD4, GRINA, GRM2, GRP, GSK3B, GSS, GTF2E1, GTF2H2C, GTF3C6, GTPBP2, GUCY1B1, H2AC1, H2AC13, H2AC14, H2AC15, H2BC1, H2BC13, H2BC14, H2BC15, H3C10, H4C11, H4C12, HABP4, HACD2, HAGHL, HAT1, HAUS6, HBA1, HBA2, HBM, HBQ1, HBS1L, HBZ, HCFC2, HCRT, HDGFL3, HDHD3, HEBP2, HECTD1, HECW1, HEMK1, HERC1, HHLA1, HIGD1C, HJV, HK1, HLA-DQA2, HLA-DQB2, HMGCL, HMX1, HNRNPK, HOGA1, HOMER1, HOMER2, HOOK3, HOXA2, HOXA3, HOXA4, HOXA5, HOXA6, HP1BP3, HPD, HPF1, HPSE, HRNR, HSPA8, HTATIP2, IDUA, IER5, IFITM1, IFITM2, IFITM3, IFNK, IGFBP2, IGFBP4, IGFBP5, IGFBP7, IGL, IGLL5, IL17F, IL1B, IL22, IL23A, IL32, IL33, IL36G, ILDR2, ILF2, INHBC, INMT, INO80D, INPP5B, INPP5E, INPP5J, INSRR, INSYN2A, INTS6, IQCH, IRS2, IRX4, ITGA2B, ITGA7, ITGAD, ITGAL, ITSN2, JADE2, JCHAIN, JMJD8, KANSL1, KASH5, KCNH4, KCNIP3, KCNK10, KCNMB2, KCNQ3, KCNS3, KCTD14, KCTD21, KDM4C, KDM6B, KDM7A, KHDRBS3, KIAA0232, KIAA0513, KIAA0930, KICS2, KIF18A, KIF24, KIF27, KIF5A, KIRREL1, KIT, KLC1, KLC3, KLF2, KLHL10, KLHL11, KLHL25, KLHL33, KMT2C, KPNA5, KPNB1, KRAS, KRTAP5-1, KSR1, KTI12, LAMA3, LAMP3, LCT, LDB3, LEAP2, LETMD1, LGALS7, LHX3, LIMA1, LIMS2, LIN7C, LIPG, LIPK, LMBRD1, LOC100653133, LOC728392, LONRF2, LOXL2, LPAR3, LPXN, LRCH1, LRCH4, LRFN1, LRP1, LRP10, LRRC14B, LRRC37A, LRRC52, LRRC73, LRRIQ1, LSM14A, LSM3, LTBP3, LTBR, LYPLA2, MAD2L2, MAF, MAL, MANEAL, MAP1LC3A, MAP2K5, MAP4, MAPK15, MAPK8, MAPK9, MAPKAPK3, MAPKAPK5, MARCHF9, MARK3, MAT2A, MAX, MB, MBD1, MBD3L1, MCC, MCM3, MCM6, MCRIP2, MED26, MEF2C, MEP1A, MESD, METRN, METTL1, METTL15, METTL18, METTL21C, METTL26, METTL4, MFSD2A, MGMT, MIER2, MIOX, MIS12, MLEC, MOB3B, MORN4, MOSMO, MR1, MRM1, MRNIP, MROH9, MRPL28, MRPL36, MRPL38, MRPL48, MRPL57, MRPS24, MRPS5, MS4A10, MSC, MSGN1, MSI2, MSRA, MT1HL1, MTAP, MTF1, MTREX, MTRR, MTUS2, MUC19, MVD, MYBPH, MYCBP, MYCT1, MYD88, MYH10, MYH7B, MYL11, MYO15A, MYO19, MYO1D, MYO9A, MYOF, MYORG, NAA38, NAB2, NABP2, NADK, NARS2, NATD1, NBPF6, NCKAP5L, NCLN, NCOA6, NDEL1, NDN, NDST2, NDUFB1, NDUFB2, NDUFC2, NDUFC2-KCTD14, NDUFS4, NDUFS6, NEIL2, NEK1, NFASC, NFE2L2, NFIB, NFYC, NHLRC4, NHSL1, NKAPL, NKX2-5, NKX6-3, NLK, NLRP12, NME4, NME8, NNT, NOD2, NOL7, NOSTRIN, NOX3, NPAS4, NPEPPS, NPR1, NPRL3, NR1I3, NR4A2, NR4A3, NRDC, NSF, NSG2, NT5C2, NT5C3B, NTMT2, NUBPL, NUDT2, NUF2, NUP210, NUP50, NVL, NXPH2, NYAP1, OC90, OCLN, ODAD4, OGFR, OLFM2, OPTN, OR10AG1, OR10G4, OR10G7, OR10G8, OR10G9, OR10Q1, OR10S1, OR10W1, OR14A16, OR1L3, OR2M5, OR4A15, OR4A16, OR4A5, OR4C11, OR4C15, OR4C16, OR4C46, OR4C6, OR4D5, OR4P4, OR4S2, OR51F1, OR51F2, OR51S1, OR52A1, OR52R1, OR5AC2, OR5AP2, OR5AR1, OR5AS1, OR5B12, OR5B17, OR5B2, OR5B21, OR5B3, OR5F1, OR5H1, OR5H14, OR5I1, OR5J2, OR5M1, OR5M10, OR5M11, OR5M3, OR5M9, OR5T1, OR5T2, OR5T3, OR5W2, OR6F1, OR6K6, OR6N1, OR6T1, OR8A1, OR8B12, OR8H1, OR8H2, OR8H3, OR8I2, OR8J1, OR8J3, OR8K1, OR8K3, OR8K5, OR8U1, ORC1, OS9, OSBPL3, OSTN, OXCT1, P3H4, PABPC1, PABPC4L, PADI2, PAK1, PAN2, PANX2, PAPSS1, PARP10, PARP6, PARS2, PARVB, PAX3, PBX1, PCBP3, PCDH10, PCDHA1, PCDHA10, PCDHA11, PCDHA12, PCDHA13, PCDHA2, PCDHA3, PCDHA4, PCDHA5, PCDHA6, PCDHA7, PCDHA8, PCDHA9, PCDHAC1, PCDHAC2, PCNX2, PCP4L1, PCSK1, PDCD2L, PDCD6, PDLIM2, PDZD8, PDZD9, PER1, PEX2, PEX39, PFAS, PFKFB2, PGAM2, PGAP6, PGBD3, PGS1, PHETA1, PHYHIPL, PIGO, PIGU, PIGW, PIGZ, PILRA, PILRB, PIMREG, PIN1, PIP, PIP4K2C, PIP5K1B, PIP5KL1, PIRT, PITHD1, PIWIL2, PKIB, PKM, PLA2G12A, PLA2G3, PLAGL1, PLAU, PLCD4, PLEKHD1, PLEKHH2, PLEKHM1, PLIN2, PLLP, PLOD2, PLPP1, PLPPR2, PLXNB2, PMS2, PNPLA6, PNRC1, POFUT4, POLH, POLM, POLR1C, POLR1G, POLR2C, POLR2J2, POLR2M, POLR3F, POLR3K, POM121L2, POT1, POU3F3, PPID, PPL, PPP1R13L, PPP1R1C, PPP1R7, PPP2R2D, PPP6R2, PRAG1, PRB1, PRCC, PRDM11, PRIMA1, PRKACB, PRKACG, PRKAG3, PRLHR, PRM1, PRM2, PRM3, PRMT8, PROM2, PRPF40B, PRPF8, PRR35, PRRT4, PRSS1, PRSS3, PRXL2C, PSAPL1, PSMC3, PSMD11, PSMD12, PSMD9, PSME3IP1, PTAR1, PTBP2, PTBP3, PTCHD3, PTGER1, PTH2, PTPN4, PTPRJ, PTTG1IP, QNG1, QRFPR, QSOX1, R3HCC1, RAB11B, RAB17, RAB18, RAB1B, RAB21, RAB22A, RAB3D, RAB40C, RAB5C, RAB6A, RABL3, RAD54L2, RAMAC, RANBP17, RANBP9, RANGRF, RAPGEF5, RAPSN, RASA1, RASGEF1C, RASGRF1, RAX2, RBBP9, RBCK1, RBM17, RBM28, RBMS3, RCAN1, RCAN2, RCOR1, RDH5, REDIC1, REG3A, RGPD6, RGS17, RHBDF1, RHBDL1, RHOBTB1, RHOG, RHOT2, RILP, RIMS3, RIMS4, RIN1, RINL, RIOX2, RMI1, RMI2, RNF114, RNF130, RNF133, RNF135, RNF148, RNF166, RNF170, RNF181, RNF25, RNF41, RORA, RPF2, RPL26L1, RPL29, RPL7L1, RPS23, RPS27A, RPS6KC1, RRAGC, RRAS2, RSPH10B, RTL6, S100Z, S1PR1, SACK1H, SAMM50, SAP25, SAR1B, SATB1, SAXO1, SAXO2, SBF1, SCFD1, SCNN1A, SCNN1G, SCYL2, SDCCAG8, SDHA, SDHB, SDR9C7, SEC16A, SEC23B, SEC24C, SEMA6A, SENP8, SEPHS2, SEPTIN1, SERF1B, SERHL2, SERPINB6, SERPINE3, SERPING1, SETD1B, SFPQ, SFRP4, SFT2D3, SGTA, SH2B3, SH2D2A, SH3BP2, SHROOM1, SIGLEC12, SIGLEC6, SIGLEC9, SIM2, SIRT2, SIRT5, SKA2, SKA3, SKAP2, SKOR1, SLC10A7, SLC11A2, SLC17A4, SLC17A6, SLC17A8, SLC18A3, SLC19A3, SLC22A23, SLC25A12, SLC25A35, SLC26A1, SLC29A2, SLC2A1, SLC2A13, SLC2A6, SLC30A7, SLC35E1, SLC35F6, SLC39A14, SLC39A3, SLC39A5, SLC8A3, SLC9A8, SLCO2B1, SLCO3A1, SMAD9, SMARCC1, SMCO4, SMIM15, SMIM17, SMIM7, SMN1, SMN2, SMOC1, SNAI1, SNAI3, SNAPIN, SNRNP25, SNX29, SOCS1, SOCS3, SOCS7, SOD3, SORBS3, SORCS1, SOWAHA, SOX11, SPATA19, SPATA2, SPATC1, SPDYE2B, SPINK14, SPMIP2, SPMIP9, SPPL3, SPRR1A, SPRR1B, SPRR2A, SPRR2B, SPRR2D, SPRR2E, SPRR3, SPRR4, SQSTM1, SREBF1, SREK1, SRGAP1, SRP14, SRPK1, SRSF12, SRSF7, ST3GAL5, ST3GAL6, ST6GALNAC4, ST6GALNAC6, STAT2, STAT6, STK17A, STK24, STK25, STK35, STK36, STK40, STOML2, STRAP, STRIP1, STUB1, STX17, STX6, SUCLA2, SULF1, SWSAP1, SYNGR2, TACR2, TAF5L, TAS2R41, TAS2R60, TAS2R7, TASOR2, TBC1D10B, TBC1D15, TBC1D30, TBC1D5, TBCEL, TBK1, TBKBP1, TCAIM, TCF4, TCFL5, TCOF1, TDRD10, TEAD2, TECR, TECTB, TENT2, TEX264, TFCP2, TGDS, THAP2, THBS2, THEMIS, THOP1, THRSP, THYN1, TICRR, TIMM21, TJAP1, TJP2, TK1, TKTL2, TLNRD1, TLX3, TM6SF1, TMA16, TMC5, TMEM106B, TMEM107, TMEM114, TMEM150A, TMEM154, TMEM170B, TMEM175, TMEM18, TMEM205, TMEM212, TMEM252, TMEM42, TMEM43, TMEM88, TMEM8B, TMEM98, TMOD1, TMT1A, TMT1B, TNIP1, TNK2, TNP2, TNRC6B, TOM1L2, TOMM40L, TOP1MT, TOPAZ1, TOR1B, TP53BP2, TP53INP2, TPD52L2, TPD52L3, TPP2, TRABD, TRAM1L1, TRAPPC12, TREH, TRIB3, TRIM13, TRIM48, TRIM51, TRIM58, TRIM65, TRIP11, TRMT61A, TRMU, TRPC1, TRPM6, TRPS1, TSFM, TSHB, TSPAN31, TSPOAP1, TSSK1B, TTC39B, TTLL4, TXNDC12, U2SURP, UBA2, UBAC2, UBAP1, UBAP2, UBASH3B, UBE2E3, UBE2Q1, UBE2R2, UBE3D, UBL5, UBXN2B, UBXN4, UGCG, ULK4, UNC119B, UNC13A, UNC13D, UNC79, UNK, UPF3A, UPK3BL1, UQCRC2, UQCRQ, URB2, URGCP, URGCP-MRPS24, USP10, USP17L10, USP17L11, USP17L12, USP17L13, USP20, USP28, USP3, USP35, USP37, USP39, USP42, USP48, USP6NL, VAMP2, VAMP8, VASH2, VAX2, VCP, VENTX, VIL1, VPS26B, VRK1, VTI1A, VWC2L, WDR20, WDR24, WDR26, WDR33, WDR64, WDR77, WDR90, WEE1, WFIKKN1, WFIKKN2, WHAMM, WIPI2, WNT3, WNT7A, WNT9B, WWC2, XPC, XPO5, XPOT, XPR1, XRCC2, XRCC3, YIF1A, YIPF3, YOD1, YPEL3, YPEL4, YRDC, YTHDC2, ZBED11, ZBED2, ZBTB42, ZCCHC3, ZDHHC6, ZDHHC7, ZFC3H1, ZFP3, ZFP91, ZFYVE28, ZFYVE9, ZKSCAN3, ZKSCAN4, ZKSCAN8, ZNF142, ZNF165, ZNF184, ZNF197, ZNF2, ZNF207, ZNF253, ZNF280A, ZNF35, ZNF391, ZNF445, ZNF462, ZNF492, ZNF506, ZNF510, ZNF514, ZNF536, ZNF554, ZNF580, ZNF581, ZNF682, ZNF784, ZNF80, ZNF835, ZNF843, ZNF852, ZNF865, ZNF99, ZNHIT3, ZNRD2, ZSCAN10, ZSCAN16, ZSCAN31, ZSCAN9, ZSWIM8
Column: Table_1.XLSX-MAGMA_Disease_Gene_Lists-ALS_MAGMA_Al-Chalabi_1_484_genes
Caption: intersection of nucleus-related genes pertaining to LOAD risk identified groups of genes (Figure 2, **Supplementary Data 1**)  Click here for additional data file

Genes (242): ABHD16B, ACRBP, ACTB, ADAM10, AGER, AGFG1, AIF1, ALDOA, AMBRA1, ANAPC10, APOBEC2, APOE, ARID3A, ARL2, ARPC1A, ASPM, ATF6B, AURKA, BAG6, BIN1, BMS1, BUD31, C1QBP, CAMK4, CASP9, CBX3, CD2AP, CD33, CD38, CDCA5, CDK6, CEBPZ, CELF1, CENPC, CEP57, CHD4, CHID1, CIITA, CKAP5, CKB, CLEC3B, CLP1, CLU, COPS6, CRY2, CSNK1G1, CSNK2B, CSTF1, DDB2, DDX41, DLST, DMTF1, DNTT, DTNB, EGR1, ELL, ETF1, EXOSC7, FAM131B, FAM193B, FAM220A, FAM76B, FBXO25, FCF1, FERMT2, FKTN, FNBP4, FOXO3, FST, GABPB1, GCAT, GDF15, GPRC5B, GTF3C5, H2BC10, HFM1, HNRNPA1L2, HNRNPA2B1, HOXD3, HOXD4, HOXD8, IFFO1, IL15, INAVA, ING4, INTS2, IPMK, ITGB3, KANSL1L, KLF7, KNOP1, KPNB1, KRT14, KRT16, KRT9, LTC4S, LUC7L3, MAFK, MAML1, MAPK8IP1, MARCHF7, MARK2, MBD4, MBLAC1, MCM7, MED13, MEF2C, MEPCE, METTL14, MTA1, MTCH2, MTDH, MTMR2, MYCL, NDUFAF6, NDUFS3, NECAB1, NEDD4L, NFE2L3, NFYA, NME8, NOP2, NOTCH4, NPEPPS, NR1H3, NUDT4, NUP160, NUP88, NVL, OARD1, OAS1, OAS2, OAS3, OTULINL, PAX4, PBX2, PDCD4, PHLPP2, PIAS1, PICALM, PIP4K2A, PKP4, PLEKHA1, PLK3, POLR2E, POLR3D, PPIB, PPM1E, PRKD2, PRKD3, PRKRA, PROX2, PRRC2A, PSMC3, PSMC6, PTK2B, PTPMT1, PURA, RBBP4, RCOR2, RERE, RFX4, RIMBP3C, RNF43, RPAIN, RTN4, SAC3D1, SALL1, SHOC2, SLC25A11, SLX4, SMOX, SND1, SNX15, SORL1, SPACDR, SPATA2, SPATA7, SPI1, SQSTM1, SSBP4, STAG3, STYX, SUPT4H1, TAF6, TAF6L, TBPL2, TC2N, TEAD1, THRA, TM7SF2, TP53INP1, TPT1, TREML1, TRIB3, TRIM35, TRIM5, TRIOBP, TRMT61A, TRPS1, TSBP1, TSC22D4, TSR1, UAP1, UBE2L3, UBE2N, UBE3D, UROD, USP24, USP8, VPS51, WAC, WWP2, YLPM1, YTHDC2, ZBTB1, ZBTB12, ZBTB41, ZCWPW1, ZFP36L2, ZFP64, ZFPL1, ZKSCAN1, ZKSCAN7, ZNF19, ZNF197, ZNF3, ZNF35, ZNF384, ZNF445, ZNF501, ZNF502, ZNF521, ZNF595, ZNF596, ZNF655, ZNF660, ZNF800, ZNF852, ZPR1, ZSCAN21, ZYX
Column: Table_1.XLSX-AD_MAGMA_Nuclear_list-List_of_242_AD_risk_genes_MAGMA_p_0_01_that_also_belonged_to_GO_Nucleus_list
Caption: intersection of nucleus-related genes pertaining to LOAD risk identified groups of genes (Figure 2, **Supplementary Data 1**)  Click here for additional data file

Paper: PMC9243337 (part 2 of 2)
